Gene lists read by software from the paper's tables and supplementary files (Rummagene). Names were converted to human gene symbols, whatever the organism studied; row order is not kept.

Genes (14): ADGRA2, ATR, BRAF, CDH1, DICER1, DUSP9, EP300, FAS, MAFB, MYO18A, PASK, PCLO, SYNE1, TCF3
Column: MCS004820Oba.nxml--Gene; supp_mcs.a004820_Supplemental_Table_1.xlsx-Sheet1-Gene; supp_mcs.a004820_Supplemental_Table_1.xlsx-Sheet1-
Caption: our initial study of BRAF-mutated epithelial predominant WT with MA-like areas (Wobker et al. **2**)  Variant tableATRBRAFCDH1DICER1DUSP9EP300FASGPR124MAFBMYO18APASKPCLOSYNE1TCF3

Paper: PMC7133746
